Paper: PMC9052922 (part 2 of 5)
Source: Rummagene, which extracts columns of genes from supplementary tables. Genes are given as human symbols even where the study used another organism, and not in the table's order.

Column: 2020_267096_NAPOLI_TABS8_SUPPL.xlsx-Common_Genes_MACS_SPP_U2932_toI-SYMBOL
Genes (2241): B3GNT5, HMGA2, APOBEC2, LRATD2, RHOU, ARHGAP24, PDZRN3, CAPZA3, MNAT1, ZNF385D, NEO1, PDE4B, HS3ST3A1, ANO3, NALF1, ATF6, AMOT, COPG2, CD180, HPGD, ONECUT1, NOX4, DIO2, RSF1, CRADD, APOB, UGT2B7, KRT24, PRKCH, TGIF2LX, CASP5, KCNMB4, HACE1, MRGPRX2, POLR2B, DIS3L2, STC1, BMP3, GPR101, SSTR1, CHRM2, NKAIN2, DDX18, CR1L, SLC22A10, ST8SIA3, PLPPR4, CENPE, NR4A2, GYPE, ETNPPL, CHCHD6, DOK5, EN1, SOX6, DST, STXBP6, PRR20E, SRFBP1, IZUMO3, BTC, PCDH10, RALYL, HDHD2, NPSR1, PTPRD, EFCAB6, ICA1L, MON1B, PPA2, PLPPR5, OR4Q3, SI, RAB18, CFAP61, XRRA1, PRPF38A, KLHL14, DPP10, SRI, FRY, FHIP1A, ARHGEF3, DSCAML1, CRYBG1, PKIA, GCLC, POU3F4, SEMA3D, TOX, SNX13, DDX47, TSTD3P, GPD2, SRP9, SLC2A2, SOX17, ADAM18, SMYD2, NME7, NUDT12, NDUFAF4, TMEM263, ESX1, SMC1B, PBX1, EPHA5, AKNAD1, OXR1, PAPPA2, CSNK1G3, SCN11A, HGSNAT, CCDC171, CHN2, MITF, KCTD8, STARD13, SNRPF, PLXNA4, FSTL4, DDI1, EFR3A, ARL5A, ENPEP, CTAGE1, PLXNA2, SMIM29, THNSL2, CACHD1, TBC1D1, GNAQ, LYST, OR10G3, RAPGEF6, MEF2C, MRAS, CP, C1orf115, CFAP418, ZNF85, RASAL2, IRAK1BP1, ZWINT, DYRK2, ONECUT2, KIT, TAF2, PALMD, UNC13C, TAS2R16, ZBTB20, CNTNAP2, PPP1R12A, VWA3B, EPG5, PRIM2, FTMT, DOCK2, VPS50, POMC, MDH1, ALK, ETNK1, PCLO, MAFB, RGMA, KCNK2, PCDH18, GALNTL6, KERA, MKX, HAS2, SERPINB11, PRKAR1B, C17orf58, LNPK, ZNF438, ANKRD7, GRIA2, VAV3, ITFG1, MBOAT1, SLC38A2, NOVA1, HOOK3, TTC39B, ADAMTSL1, HIP1, PCMTD1, SEL1L, LDB2, MGAT4C, TCAIM, DOCK5, POTED, VGLL4, NMUR2, DIPK2A, TRHR, TPTE, PHF3, MYO3B, TBC1D9, SRD5A2, TMEM212, DHX9, EGF, CARTPT, FAM76B, GREB1L, PATJ, DDIT4L, RAD51B, C12orf71, POM121, CHCHD3, ECT2, TRABD2A, CCNY, ARL4A, POTEM, GRHL2, TRIQK, STMP1, HS6ST1, PYDC2, CPXCR1, KCND2, MINDY3, AADAT, DNAH8, DACH1, VCAN, MSRB3, NR4A3, MCTP2, PLSCR5, TUB, LMBRD1, KTN1, RNF152, CCNH, TEKT1, DGKB, AGTR2, HPGDS, RPS29, ZNF518B, SGCD, DPY19L1, ARHGAP15, CYP3A7-CYP3A51P, PPFIBP1, PNLIPRP1, CNTN4, FGF12, LEKR1, SMARCAD1, TFAP2D, FANCF, FGF10, ARSJ, UTP23, ZIC3, ADAM32, ST18, GMDS, DYNAP, CD36, POTEA, CGGBP1, NPAS3, XYLT1, MEX3B, PCDH20, GRM3, RPS6KC1, TBX18, ATP10B, DGKG, LEPR, SFMBT1, PPP1R3A, MKLN1, OR5AN1, EML5, CCDC70, NMNAT2, PKIB, RGMB, DMXL2, SPCS3, ETAA1, GOT2, WASF1, APP, FKBP15, RNFT2, TSPAN12, FAM227B, DEPDC1, TTN, NEBL, WDR70, C11orf87, RYBP, PELI2, ZC3H13, SELENOT, NRP1, LUZP2, IL23R, NEIL3, MTMR3, PMAIP1, GABRG1, HMGCLL1, POTEF, CWH43, AKIRIN1, FGL1, PKD2, CAMK4, LIPI, ARL5B, SPOPL, DCLK2, RORA, SPINK5, GRIN3A, ELAPOR2, FKTN, TRAM2, DEFB112, PHC2, RNF180, LCORL, GYG1, PABPC5, DSTYK, S1PR3, CCDC102B, CFAP298, ITPRID1, TEX47, NKAIN3, TCIM, FOXP2, PCNX2, MPPED2, NDST3, ZC3H12C, NCAM1, LYPLAL1, ANO5, HINT1, EXOC6B, CCDC66, CRY1, TMEM178B, SLC8A1, OR4C12, KMT2C, NTF3, JAK2, RIC8B, TMEM266, SCAMP1, FRG1, BOD1L1, MTERF1, CNTN3, XKR4, MAP3K13, GRXCR1, MSC, PLEKHH2, ZNF678, PRDM8, ABCA13, NT5C1B, ACTRT1, RFPL4B, DPY19L2, NECTIN3, GPC6, TMEM144, SPACA1, PSMD7, SACK1B, GDAP2, SCN7A, ZNF532, ZNF385B, HGF, CDCA2, ATP1B1, CLDN18, LRRK1, FIRRM, COL22A1, SLC4A4, BLTP1, NKX6-1, WDPCP, GTF2A2, TSC22D1, PARM1, DEUP1, TMEM106B, GTF2A1L, CRB1, MAGI2, RADX, TTLL11, ARHGAP42, KLF6, SP4, CAV2, PTGFR, HPS3, CCDC91, OSTN, TP53TG3, TOMM70, GMNC, PERP, GRIK2, CISD2, CACNA2D3, SDK1, ABRA, C6orf118, MRGPRX3, COL4A3, POLQ, TMEM68, FBN2, MYO3A, ARL15, ENPP4, UBXN2B, HAPLN1, OR4F17, SYT14, STPG2, PKHD1, PHACTR1, HDGFL1, RANBP17, PTP4A1, DOCK7, XRN2, NAF1, CPNE4, ABCA8, CCN1, ST8SIA4, CWC22, KCNA3, BRINP3, KLF4, LHFPL2, UFL1, ABCA9, POTEG, BCKDHB, ATG14, TLE1, ARL6, KCNJ16, ACOT12, GNAI1, OXCT1, ESD, INPP4B, CAP2, GALNT18, LDHAL6A, ADGRL4, PPP2R2A, ZFAT, ARHGEF26, FZD8, HTR1F, DAB2, KHDRBS2, KCNH8, RAP2B, ZFHX4, COL12A1, HHAT, KLF14, IFT27, GRIK4, ZFHX3, PLB1, GPHN, ZNF716, SOX14, SLC41A2, FAM181B, EPHA4, VRK1, DNAH6, DOCK9, UNC5D, OR9A4, ADGB, NDST4, GATA3, DMD, DOCK4, CDH17, TSC22D2, TNRC6A, MB21D2, SERPINB3, CORIN, CCDC85A, KCNB2, CCDC39, LDLRAD3, FILIP1, ATAD2B, CPB1, COL6A5, FPGT, GBE1, TUSC1, YTHDC2, MRPL42, OR4N2, CABS1, ARHGAP12, LCA5, ZNF841, COP1, SETBP1, TMEM182, IFNG, CDIN1, PLK2, TMEM39A, KLHL4, MARCKS, KIZ, OR1K1, DTHD1, KCNAB1, PKD2L2, ACO1, COL21A1, CELF6, GABRG3, TENM4, BCAT1, NXPE4, TERB2, GARIN6, ATP23, SLITRK3, BRINP1, SCHIP1, SLC25A36, ASB3, RTTN, OR4C13, ODAD2, PIK3C2G, FSHR, OR5AK2, MTX2, HTR1A, SLCO5A1, NEGR1, SPRED1, SPATA7, STXBP5L, NOL4, COL11A1, KCNT2, XRN1, FHIT, ITSN1, RUMY1, PTTG2, DTNBP1, WIF1, CMC1, EPHA6, LRRC1, PCDH17, ADGRF1, ELAVL2, ESRRG, RIPK2, PARD3B, UBTFL1, LRRN3, ADAM30, SNTG1, HTR1B, RIT2, POLL, SGMS1, PRELID2, DYNLRB2, GALNT17, CFTR, E2F7, ITGB1, METTL4, EIF5A2, TMC3, CDK5RAP2, BBS9, TMEM117, CADM1, DOK6, EDIL3, NFIA, PUM3, CYSTM1, ZNF462, ARRDC3, DKK1, TMEM200A, MAT2B, SGPP2, CCDC178, SH3D19, SH3GL2, ELP4, NTRK3, NIBAN1, CSTF2T, KDR, GASK1B, PSMA8, ZNF718, SLCO1A2, HTR1E, TRAPPC8, KCNJ2, LY86, MEX3C, DCN, GHITM, HIPK3, ST8SIA6, PCDH15, ACTBL2, SLC9A8, NEK10, TSLP, ROBO1, CLASP2, TWIST1, AK5, CYP7B1, KIF5B, COL4A4, DYRK4, CTH, SGK1, KCTD3, CLDN1, SNX18, NPLOC4, ATP11B, EPHA7, KPNA1, SHOX2, HAUS1, ALCAM, CDKL4, ARID2, FGF20, SMYD3, TBCEL, MSR1, DSC3, KCNK9, FIBIN, CDYL, OPRM1, C1QTNF3, GBP2, KCTD4, TEX9, CYSLTR2, ADAM29, FMO3, SLCO2A1, QKI, COX7A2, BBX, FAM171A1, PPP2R2B, MANEA, SYTL2, SCLT1, GRM8, SBF2, PARP6, TM6SF1, KCNMB2, PDGFC, CDH7, TAC1, IQCJ-SCHIP1, TMX4, HAO1, CPS1, COBL, ABCA5, PHACTR3, ST3GAL1, HTR2A, DSC2, PSIP1, SERPINB5, CCDC68, KIAA1328, SEC61G, PPM1L, CAST, GC, PPP4R3B, NBAS, ZNF624, ARHGAP21, FASLG, ZSWIM2, FAT4, GPC5, CD109, ABHD17C, ERC2, SLC9A9, TBL1XR1, ANO4, TSPAN5, TESK2, SPTLC3, AGR3, PRPS1L1, HACL2, LRRTM4, MS4A6A, PLK4, CBLN2, STOML3, KLF7, PDHA2, LHFPL3, TIE1, PAGE1, CPED1, DAW1, SDHAF3, NXPH1, GNE, NRSN1, MYCN, GNA14, PCDH11X, PLCB4, FGD4, FCRL5, CYLC1, COXFA4, OTOL1, PCDH7, AKT3, GDNF, ELMO1, SALL3, TTC39C, ENKUR, DNAJC10, ATP6V1G3, TPK1, GRIA4, TAF1B, MSRB2, PUM2, BPNT2, PDK1, MICU1, NRF1, TANC2, DNAI4, EMSY, KLHL29, SLC4A10, CDK14, NUAK1, ANKRD30A, SLITRK5, PHF14, RGS18, WASHC3, DDX10, GAREM1, FOCAD, GABRA2, POM121L12, BARD1, SLC5A8, SSBP2, TBC1D22A, NLGN1, ANKRD50, LRP1B, SATB1, ADAMTS6, SNTB1, MTAP, CTSO, CDH8, NAV3, DSG1, ROCK1, CARD18, MBNL1, SIGLEC9, SMCHD1, NWD2, DLC1, PHIP, MUCL1, MRPL1, ANAPC1, GCFC2, PHLPP1, RUSC2, KIF4B, AUTS2, SCFD2, HNRNPLL, TMEM229A, FAR2, ATM, DOCK3, FAM216B, ACTR3B, NKX2-4, AHR, CLEC14A, HDC, FREM1, TAS2R38, DNAH14, NLRP13, ZCWPW2, PRR16, SCEL, PPARGC1A, ANGPT1, COL24A1, TRANK1, INVS, NPNT, WWC2, SERP2, LIN28B, TP63, GPR52, BET1, PTPRM, LYSMD4, NRP2, ANKRD17, RAB2A, SMPDL3A, ELOA2, PPFIA2, TEX15, ZC3H15, ADGRB3, PLEKHG7, SEMA3C, WNT2, RGS7, SPRY1, SIPA1L2, PRDM9, KDM4C, KLF15, IGFBP7, FAM47C, PKHD1L1, SATB2, CCDC30, SLC10A2, RBM11, SQOR, OR2A1, FSAF1, CWC27, DYNC1I2, CCDC198, RAD23B, FAH, AVPR1A, HSF2, ERC1, SYT4, KIF14, SMIM30, CSNK1A1L, AMY1A, HCN1, UBN2, YTHDF3, AVL9, ALKAL1, LUM, HYDIN, SLC13A1, DPYSL2, C4BPA, LRP6, ECPAS, BUD13, CPEB1, DCAF12L2, SLCO4C1, SLC39A10, PPP1R2B, PDE5A, CDH6, CTNNA1, ORC1, CEP44, SMCP, KIF2B, CDC7, AADACL2, UGT2B15, MASP1, RBMS3, MROH9, VSNL1, GARNL3, HARS1, TNFSF13B, UFM1, POU6F2, RGS7BP, EPHA3, SLC17A6, CFHR3, ENPP2, KANK4, IRS2, LPAR3, COX7A2L, PCSK1, C18orf54, CCDC148, MLF1, PLD1, ZFPM2, MREG, PLXDC2, LY96, ICA1, NCALD, CATSPERB, RBP2, DEPTOR, SCAPER, TSSK1B, LRRCC1, KCNJ8, SH2D4B, ADK, TENT5A, TNFSF4, UBE2V2, IFT80, AASS, UGT2B10, CEP128, VWC2L, EXT2, WDR49, CDH19, RSL24D1, GALNT7, IL7, MLNR, TRPS1, FCER1A, ATG10, CSN3, HHLA2, PLSCR4, OR13F1, TSN, TRIM49B, MAST4, CADPS, SLC17A4, PLCZ1, PTPN21, CDH10, KCNQ3, TRIB1, CMAS, MICU2, GPR37, ANK3, BMP5, HTR2C, ANKS1B, INSIG2, FSTL5, MIMS1, MUSK, ZNF675, CUBN, CACNA2D1, LAMC2, ERBIN, CNTN5, LURAP1L, PTPRO, PDE11A, NOTCH2, UBE2D1, TOP1, KDM5A, SLC12A1, SETMAR, SLC2A13, DPYD, WDR72, ODF1, BMPR1B, CBLB, TMEM45A, SVEP1, ZIC1, ZNF107, TEX46, DNAJC16, PLAAT1, SOCS6, TXNL1, GLIPR1, FOXP1, TPBG, ARSG, PRMT6, TNR, GORASP2, CDC42BPA, DUXA, SCN2A, FAM241A, APBB2, SLITRK1, HLX, PITX2, BBS10, MMD, IMPG2, DDAH1, UBE2Q2, LGSN, PLSCR2, ACAT1, SLC30A8, RAPGEF4, TECRL, SPAM1, XRCC4, PPDPFL, SCG2, LRIG3, ARID1B, NAT8, CNTN6, GABRB2, HMHB1, SS18, ZSCAN9, RPRM, KCNV2, TSHZ2, AQP4, SMAD9, ANKRD30BL, KIFAP3, PIGN, C1orf87, FANCD2, PPP2R3A, LRFN5, PRDM1, PEAK1, MPHOSPH6, ALPK1, SAMD12, IMPG1, KLF12, CDH12, RP1, HEATR5B, GULP1, ZNF644, ZFP42, SPRY2, BPGM, IL20RB, DNAAF11, NR5A2, MEIS2, TTLL5, IQUB, UBR3, OR2B3, TMEM37, CDKAL1, TMEM168, NOPCHAP1, ZYG11B, TRAM1L1, PDE7A, NHEJ1, CHD6, SLIT2, BBS7, KITLG, TNFAIP3, OR4X2, TRIM37, FSHB, ITPR2, MAPK10, CFAP20DC, GPR22, GLUD2, KCNV1, UPRT, ZNF202, JMY, HPSE2, CA8, CREBRF, ALDOB, NGEF, PIP4K2A, CEP162, MGST2, EXOC4, CNTN1, MDGA2, NOAZFP, TBC1D5, EPM2A, DNAJC13, MFN1, BARHL2, DYRK1A, KCNH5, ADRA1B, DENND1A, CNKSR2, DNAJC3, SNCA, NRG3, TMEFF2, IPO5, CDH20, FAT1, HDGFL3, RTN1, FSIP1, GCLM, ZNHIT6, FSIP2, NELL1, CHRM3, QSER1, FNDC3A, ADCK1, KIAA1958, DHRS12, TFEC, EMC2, JAKMIP2, RSPO3, NRXN1, GAP43, OGFRL1, OR11H12, CADM2, VOPP1, EXOG, NDC1, LRRIQ3, OR5B12, VRK2, SLC24A5, MAP4K3, FRAS1, ESR1, ITM2B, SH3YL1, DIRAS3, WWTR1, M1AP, TRIB2, TINAG, FGF5, MRPL30, CHRNA1, SERF1A, FOXK1, PAPSS1, TRAF1, MCTP1, ZNF608, SERPINB12, DLG2, PDGFD, LRP12, ADCYAP1R1, NUP35, STAG1, PLPPR1, NUDCD1, SAV1, ANK2, INSIG1, NYAP2, TRPM3, SOWAHB, RAB28, DCDC1, MAGI3, NEDD1, POU1F1, MYH13, CLVS1, MAPRE2, AGPS, ZNF292, PIK3R4, GABRA1, CPQ, ATP11A, CHST2, CAAP1, SH3RF1, ESCO1, POTEJ, PRSS23, SLC7A13, SERPINB4, RRAS2, SYNE1, ACSS3, RAB3IP, SLC6A15, TLL1, TNKS, ADAMTSL3, TTC28, VPS4A, TENM3, MACF1, PPP4R3C, DHX32, KRTAP21-2, LINGO2, TRIM42, SNX16, GUCY1A2, SFMBT2, WASHC2C, PEX5L, FOXG1, BAZ2B, SLC36A2, SLCO3A1, ABCB5, SUCLA2, BAGE3, GYPC, SMIM18, PTCHD4, SAMD3, TARS2, TMEM65, ALDH1A1, NHLRC3, B3GAT2, GLUL, PSAT1, UNC5C, SEMA3A, RBMS1, RMP64, DCSTAMP, HNF4G, KPNA4, ACTR3C, CDH18, NTS, MEOX2, EFNA5, WT1, ACP6, LIX1, KIRREL3, SPDYE3, SPIN4, GRIA1, ZEB1, FOXJ3, MARK1, GPR85, VPS13C, FLRT2, PLD5, CACNA1E, UNC80, SLC16A7, ECHDC1, BOD1L2, GLI3, CENPH, SLCO1C1, CNOT6L, EPC1, NAPG, GRIP1, FGF14, PLCXD2, KIAA0825, RWDD3, LYPD6, DNER, MMP16, PTPRK, BCAS3, STK3, MACIR, TRPC4AP, COL9A1, ATP5MC3, SERPINI1, COL25A1, NPY2R, ROR1, ARB2A, RAG2, EZH1, COG2, CDHR3, LECT2, TTC17, PIK3AP1, MAN1A2, SLC7A14, ADCY8, KCNA4, RALGAPA2, BNIP2, CDH2, HNRNPD, ACSM3, CCDC71L, EPS8, PCSK5, PCCA, IL16, SASS6, PNPT1, FAM110B, SAMD7, DLGAP1, STRN, AMPH, ZNF366, SPEF2, PPFIBP2, EVI5, LHX8, PHF21A, PPP1R9A, FAM124A, LRATD1, SUGCT, BANK1, CENPC, PXDNL, AAGAB, USP25, HCRTR2, GABRG2, ANKRD28, TMPRSS15, AKAIN1, HLF, ERICH3, SPOCK3, ADGRL2, TRHDE, LPAR1, KLHL38, PRTFDC1, C1D, KHDRBS3, C8orf48, TMCO5A, NRIP1, CSN1S1, RPP21, RSPO2, GSDMC, OR14J1, INTU, INTS4, DDX11, DNAH7, GALNT11, SLC12A6, LPP, CETN3, ARHGEF12, SPATA17, VGLL3, NUF2, COL1A2, TSPYL5, GRB10, GABRA6, TMEM196, PAM, DCLK1, CCDC90B, HDAC9, CDK6, SH3BGRL, POU4F1, KANSL1L, CEBPD, SLC24A2, DICER1, SLAIN1, POMZP3, PCDH9, RBPMS, YPEL2, UBE4A, ARPP21, ASPN, TAFA1, C8orf34, TM4SF4, GLIS3, FEZF1, LRRC69, RPAP3, EXOC5, CPLX4, MAD2L1, AGBL4, CREB5, FER, LIG4, TFPI, WWOX, ITGA1, ADGRL3, IFIH1, PTH2R, CRYZ, PTPRQ, CAMK2D, SGCZ, RUNX1T1, SNTG2, TLK1, CHSY3, ANKRD31, ARHGAP20, PDE1A, CNTLN, PRSS55, SLC38A1, ZNF397, PDK4, KDSR, CDY1, ZNF37A, PTPRZ1, ADCY1, TNFSF8, POTEH, PCDHB3, PRKD1, ZNF322, MANF, SLC10A7, SPRY3, NUBPL, ANKRD26, MAP2, SUCNR1, PAK1, HIBADH, UST, CASP12, F13A1, FAM124B, SELENOF, SFRP2, CXXC4, RXFP1, PRKG1, XPR1, OR11A1, SKAP2, SGO1, POU4F2, STIM2, TBX15, TRPC4, RMND5B, DAOA, CENPW, CCDC190, BMP2K, FBXL17, FAM13A, P4HA1, TCF7L2, CCDC196, MLLT10, FAF1, TMEM74, DKK2, MAP3K7, TIMD4, ST8SIA5, CDKN2C, SLC26A5, PLOD2, SNX7, NOBOX, MTTP, SPATA16, CPNE8, WDR27, PDE3A, LMO7, CTNNA2, ZMYND11, SYNJ2BP-COX16, TBC1D12, POU5F2, ATXN7L3B, COL28A1, EIF4G3, LAMA2, WDFY4, ATG7, TRDN, BLM, RBBP6, CRISPLD1, REDIC1, ADAMTS3, MSTN, SEMA6A, DYNC2H1, ALPK2, MAP2K5, WNT16, ULK4, OR5M1, PRRC2C, CLDN11, ZNF717, FERD3L, DCT, TTC8, C5orf46, IPO11, NAA35, MTMR2, SIX1, PDE10A, GFOD1, INHBA, MON2, REEP3, AGA, DNAJC6, CA10, SLAIN2, GZMA, LOXHD1, KCTD12, GNPTAB, ITPRID2, FBXO8, COL8A1, CMKLR1, KCNJ3, EXOC2, GNPDA2, MAP10, GRB14, RASSF8, ATOH1, LAMP3, SLC30A5, CEP112, MAP3K21, TFEB, MEIS1, YAP1, RIOK2, SPAG6, GYPB, ZRANB3, VPS13B, STEAP4, ENOX2, ATXN1, OLFM3, XIRP2, FOLH1, TMEM135, ANXA10, PLPP2, B4GALNT3, TNFRSF11B, ATP10D, ZNF704, ERBB4, ANXA1, NBEA, RRP15, PIEZO2, WDR17, LRRC4C, ZNF521, AKR1C3, NELL2, VSTM2A, ST8SIA1, DNAJC1, RDH14, SPATS1, DCAF4L2, ELAVL4, GRID2, OSBPL9, KCNC2, SYNE2, SEC24A, VWA8, GUCY1A1, C11orf65, LRRC17, HTR2B, TTC7B, ARHGAP18, CTHRC1, PLPP3, INSM1, LCA5L, VWC2, KLHL31, RORB, GPRIN2, CDH11, MZT1, TGFA, DUSP10, TTC29, ZNF74, TMTC2, RARB, PIK3CG, TRPM6, TMEM108, ALX1, NBPF12, ACTL7B, RAB38, ARHGAP36, VPS41, DIAPH3, TMPRSS11B, ADAR, ABCC9, PIK3C3, CNBD1, KCTD16, SYCE1L, RGS22, IFNA5, DOCK10, FUT9, ATP8A1, KCTD1, MCHR2, SREK1, FHOD3, ATP9B, LSM6, FAIM, GRAMD2B, OTUD1, GPR88, TFAP2B, CRBN, PRL, SHISA2, ZMYM2, FGF7, KIAA1217, ARHGAP10, HAND2, HSD17B12, PALM2AKAP2, CLEC16A, MPDZ, CPOX, SPAG16, RBBP8, C1orf185, GJA1, SP3, ARF4, UBE2E3, WDR19, LRRC3B, TIAM2, CFHR4, EPHB3, SPIRE1, ADAM22, NR3C2, CHD1, ROBO2, PTPN13, NADK2, TCF4, SNAP91, GTF2B, TMEM255B, GABRB1, TNFRSF11A, TLR10, REG3G, TRIP11, SMLR1, RGS2, GIMD1, SLITRK6, HLA-E, DBF4, LRRC8C, RAB27B, POT1, TMEM18, TMEM161B, DENND1B, CACNB2, USP53, ABI3BP, PRKACB, POU5F1B, KCNH1, ISL1, SDCBP, NRXN3, FAM3C, OR10AD1, CD2, GRM7, MUC15, AK9, PKP4, RAP1GDS1, FMN2, ZFP36L1, TM2D3, PDCD6IP, PLCL1, NPBWR1, GHSR, STOX2, SLC17A1, SLC24A3, NRG1, NAP1L3, DAB1, RIMS2, PID1, ANO2, DESI2, CTXN3, DGKI, FAM135B, MYSM1, ARFGEF1, PAG1, ANTXR2, HERC4, CACNA1A, SORBS2, PSD3, IRS4, LMO1, IQGAP2, SLC35F1, STMN2, SPTAN1, GALNT5, NEDD4L, UBE3D, DSE, SEC22B, WDFY3, PTPRR, LMNTD1, LSMEM1, LSAMP, CNR1, LRCH1, ARAP2, MTM1, NEK11, KCNH7, BMP10, TBX20, C1QL3, PPP1R17, PEX2, ADAMTS20, DMAC1, DCAF1, HUS1B, BRPF3, CLC, TXK, USP18, CDCA7, NYNRIN, CYLD, ETV1, RTKN2, PSME4, STARD6, COL19A1, MMUT, ANKRD34C, MAP9, SF3B5, OTOGL, FOXN3, LHFPL6, PTBP2, NALCN, RNF217, NCR1, NSMAF, RHAG, AADAC, PRR20D, SLC39A8, MRAP, TM4SF18, AKAP13, PARP8, MDFIC, MXI1, SUPT3H, SPANXN4, GUCY2F, METTL15, KCNMA1, TACR3, ITGBL1, CCSER1, GPR26, BMS1, TYR, DGCR6, RGS6, NPFFR2, PIAS1, OCLN, RUNX1, SRBD1, OSTF1, RIMS1, OSBPL6, FABP5, EMCN, CNTNAP3B, RGS4, PIGK, KLF5, KCNS3, HECW1, SPIDR, PDZRN4, AGTR1, GPM6A, SLC44A1, REEP1, VAX2, SCFD1, RALGAPB, SEPHS1, CWF19L2, RNGTT, ABCB11, SPRED2, IGFBP3, SERPINI2, P2RY1, CDC14C, ZBBX, TYRP1, RCN1, SLCO6A1, THSD7A, CCNG1, FAM170A, SORCS3, TMEM33, PDE4D, KALRN, THSD4, IKBKB, TTC14, ZNF703, TMEM232, MC4R, NEXN, NXPE1, RPA4, RASA2, SEMA3E, ZBTB10, IFT88, ORC3, GPAT3, TTC21B, GGH, XPNPEP1, CLASP1, BMPER, CABCOCO1, CREBBP, IFNK, AFF2, PRR18, BRIP1, CEP126, SLC5A12, SNX2, DCBLD2, SCP2, TNIK, PLCB1, GABRA4, LRRC7, KCNN2, MBTPS1, SMG1, STARD3NL, CEP350, UGGT2, LRBA, ALG10B, ST6GALNAC3, SMC2, OR11H2, RETNLB, PRSS3, ATP5PF, RASGRF2, ADCY9, ID4, NSG2, CALCRL, RAPGEF2, SLC9D1, ADCY7, ASTN2, IGSF10, EMB, ZIC4, CSMD1, BRMS1L, ZHX2, ZPLD1, FBXO4, ING3, HMGN3, B3GALNT2, NMBR, POLR3B, GOLIM4, RBFOX1, SOX2, ABCC4, CSMD3, LCP1, FAM9C, EYS, NDFIP2, CDH9, CEP164, HYAL4, CARF, MACROD2, CD55, EHBP1, KLF13, NREP, FNDC9, PUS7L, CCDC179, MBL2, PRICKLE1, RASGEF1B, FZD1, RYR2, CHCT1, VPS45, CYP26B1, USH2A, ALG10, TLR4, FSD1L, MCC, MAL2, ZNF639, GALNT13, SH3GL3, FBXO33, MLIP, BMP2, COX7C, PTGFRN, FAM133A, FSCB, BCHE, SEMA6D, PPIAL4A, CALCR, SCNN1B, CHST9, PITPNC1, SERTM1, PTN, BNC2, CYLC2, CCDC73, EXT1, ANXA2, NAALADL2, POC5, KCNU1, LRRK2, NPVF, SPAG17, IPO8, ZFAND5, DMRT2, B3GALT2, STX2, PDE1C, HEY1, DTNA, SCGN, KLHL1, PCNX1, OR4E2, CDYL2, NCAM2, C11orf42, ADAMTS19, SLC14A2, ZNF567, TENM2, TGFBR2, HS6ST3, ZNF883, P3H2, PRDM5, ADGRV1, TJP1, PLA2G4A, A2M, IL15, OOSP2, CENPN, TAFA2, BTN2A2, MAB21L3, STK31, DEFB113, ASPH, NMD3, ADIPOR2, ASCC3, GBA3, FNDC3B, KCNIP4, CAVIN2, STAT4, CAND1, KCNQ5, UQCRHL, OSMR, LIN7A, CCDC57, PKN2, FREM3, SMARCA2, CCDC59, CCBE1, TMTC1, NUFIP2, CPA6, DHFR2, MYO9A, C4orf33, ZCCHC2, SEC11C, PAX6, PLET1, SYT10, AKAP19, GRP, FMR1NB, C3orf49, TET2, HMGB1, GNAT3, C1orf21, POTEC, HERPUD2, SLC38A4, ST6GALNAC5, GLIPR1L2, IFNAR1, SMURF2, SDE2, SYDE2, EPAS1, B3GALNT1, RGPD1, CASR, VIP, TRIM36, FRMD3, CDC42EP3, HTR7, GLT8D2, DHFR, LRRC40, OR52N4, TLE4, SULF1, RASSF9, PRRC1, KIF26B, SKOR2, EYA1, PTGS2, CYRIA, ARL6IP6, ZNF804A, DMXL1, SMAD2, AASDHPPT, CHL1, MECOM, SYT1, TMPRSS11A, RHOBTB1, SOX5, IGSF11, RNF182, ETS1, FAM81B, GRIK1, DPF2, ORC4, STATH, DPP6, DERA, RBM46, CDON, PJA2, CADPS2, UBE2E2, AGMO, RNF144B, FECH, C5orf58, FUT8, PCDHB15, NUP58, MYO16, HS3ST1, STAC, KLHL42, GPATCH2, PABPC4L, DCC, GALC, TPRG1, HMCN1, GIMAP7, CERKL, ZMAT3, CNTNAP4, ZNF24, PDHX, MALT1
